Source: Rummagene, which extracts columns of genes from supplementary tables. Genes are given as human symbols even where the study used another organism, and not in the table's order.

Genes (275): ACTA2 NGDN PRDX6 EBF1 C6 FLI1 CALD1 MMD ERRFI1 CDH11 HMGCS1 VEGFA MAPT ZFX LMO2 BCL6B COL4A3 CXCL12 RAMP2 MFAP3L BTG3 B3GNT2 RAB27A CHST2 CAVIN2 TMOD3 NECTIN3 ANXA3 CCN2 GNAI1 YWHAQ MTDH TSHB CCKAR SLK RABGAP1L SEMA3E RTKN2 RDX CD93 F2R BDNF TMEM47 RGS2 DDX39A CFTR SCNN1G TFRC GLB1L2 ANXA6 SEMA7A ARIH1 AZIN1 S100A14 STAG2 TRPC6 TNC MOB3B ADAM19 CDH5 LAMA3 KLF7 CXCR4 RAB2A MTCH2 PCOLCE2 PDGFRA UTP11 SRGN SLC1A4 ADH1A SIVA1 AQP5 YWHAB LIPA NEDD9 WNK1 SMAD5 ETS1 IFRD1 TBX4 FGFR2 MATN4 PRICKLE1 ABCD3 MGLL AGFG1 TIMP3 ICAM2 NR1I4 SLC1A5 LIPG FHL1 SEMA6D QKI SLMAP GPAM SYTL2 VLDLR MAPRE1 VSNL1 MCL1 GNG2 PDIA5 SUPT16H HDLBP SFTPA1 GDPD2 ARRB1 GSTA3 ETV5 NRAS DHCR7 RTN1 GNG12 GABARAPL1 PTGIS ID2 DNAJC21 MAOA LIMD1 NLK VAV3 SERINC3 WWTR1 FYN CDADC1 RBX1 KDR ATP7A NDST1 FBXL3 PCDHA4 ST3GAL6 LRP2 STEAP2 DTNA MNS1 GJB6 CD55 NUDCD1 SLC31A1 TSN EXOSC7 GGCX ENPP2 RAB31 PODXL SOAT1 LIMS1 ACOXL GHR STARD4 COL4A4 TNFRSF19 FHDC1 SCIN COL18A1 PDZD2 ID4 ITGA8 NAPSA ROS1 LPP UPK3B EDNRA EDIL3 MYO10 DOCK9 ACTG2 SERPINB9 MACF1 BTBD9 SCN7A LEPR ABCA3 GIMAP4 TSPAN11 ARAP3 YIPF4 GOLM1 ITGA9 AHR PAFAH1B1 MYCT1 MSN DNAJA2 SOX7 CALCRL FBLIM1 TGM2 TIE1 SLC23A2 CEBPA FOXA2 MME NTN1 GGTA1 RNF144A CLIC5 CPD GUCY1B1 CLDN18 NRP1 SCNN1B FOXA1 RAB6B PALM2AKAP2 NOX4 SYNE2 GSAP COL6A1 SH3D19 NOTUM JAM2 EIF4E3 RETREG1 ZFYVE21 RUNX1T1 ZNRF2 AQP4 CD34 PDE4B ZDHHC3 SCD5 IRAG1 CNN3 MYLK SREBF1 ST8SIA4 ELF5 NPC1 PITPNC1 ETFRF1 CD38 ZYG11B PARD6B EHD2 NPR3 GNA13 GNB4 CLMN CHPT1 ENG TOPORS ACSL4 WDR48 CLDN10 GPM6B TSPAN2 JUN ZDHHC14 COL6A2 LPGAT1 EDNRB ANO1 CST8 FAM13C CCNG2 SDC2 SLC39A8 ADGRL3 PRDM1 SFTPC TAGLN SCHIP1 COL6A3 RCAN1 ELOVL1 MYO1B CYP2E1 ACTB MEF2C BTBD3 RASIP1
Column: 1471-2164-11-451-S2.TXT--Gj
Caption: selection criteria: 1 confidence score, prioritizing top ranked gene targets of SREBP and CEBP, **2**  Additional file 2Support & Confidence Calculation For C1 Genes  Click here for file

Genes (92): CEBPA SOAT1 EMP2 ADH1A MYCT1 HDC FOS ICAM2 MEF2C CLDN18 NTN1 BEX2 AHR CDH5 ZDHHC14 CST8 LPCAT1 ZDHHC3 FAH JUN VEGFA ACTB MTCH2 IER3 SEMA7A ELOVL1 FABP5 PRDX6 ARRB1 CDKN2B PRDM1 ABCA3 FOXA2 COL6A1 UPK3B TBX4 FASN KLF9 BDNF SMAD5 SERPINB9 SOX2 ETS1 FDPS HMGCS1 NGDN DTNA CCN2 MID1IP1 WWTR1 KLF7 SERPINF1 NDST1 SCD5 AGER FLI1 CD200 S100A14 DLK1 ETV5 ENPP2 S100G ARAP3 AQP5 ADGRL3 GPAM SIVA1 SCD FAM13C STAT3 CBFA2T3 RNASE4 SCNN1B LIPG MYB FOXO3 SREBF1 SDC2 SLC34A2 BCL6B EXOSC7 ID2 STARD4 ACOXL SYTL2 AQP1 ROS1 GDPD2 SFTPB PARD6B SOX7 COL4A4
Column: 1471-2164-11-451-S6.DOC-0-Top_100_SREBP_Candidate_Targets
Caption: in all three lipid related clusters and share many downstream targets. Additional files 5, **6**  Additional file 6Top Ranked SREBP Targets According To The Integrative Score  Click here for file

Genes (90): ACOXL SERPINF1 AQP5 JUN HMGCS1 MYB CST8 SOX7 FABP5 ZDHHC3 GDPD2 ZDHHC14 LGALS9 COL6A1 BCL6B CD200 S100G CXCR4 CDH5 COL4A4 MEF2C ARAP3 AQP1 ABCA3 ROS1 KLF9 RCAN1 ARRB1 LPCAT1 CCN2 FLI1 SIVA1 CYP2E1 MTCH2 SEMA7A KLF7 SDC2 NTN1 FOXA2 ITGA3 EXOSC7 PRDM1 NGDN SFTPB SLC34A2 RNASE4 ENPP2 CBFA2T3 EMP2 MID1IP1 STAT3 PARD6B FAM13C PRDX6 AGER CDKN2B S100A14 CLDN18 FDPS SMAD5 WWTR1 ADGRL3 ETV5 FOS SYTL2 FOXO3 BEX2 NDST1 NPC1 LIPA ETS1 SOX2 ICAM2 SUPT16H TBX4 RUNX1T1 LIPG ACTB STARD4 IER3 SCNN1B ELOVL1 FAH SERPINB9 MYCT1 CFTR DTNA UPK3B DLK1 BDNF
Column: 1471-2164-11-451-S6.DOC-0-Top_100_SREBP_Candidate_Targets_Unknown
Caption: in all three lipid related clusters and share many downstream targets. Additional files 5, **6**  Additional file 6Top Ranked SREBP Targets According To The Integrative Score  Click here for file

Genes (91): SEMA6D KLF7 SMAD5 CFTR CLDN10 ID4 DLK1 ZFX ACTG2 PODXL BEX2 EDIL3 ETV5 BDNF STAT3 DDX39A RCAN1 FOXA1 UPK3B CD34 EXOSC7 ZNRF2 IRAG1 CLDN18 PCOLCE2 SUPT16H YWHAB ANXA3 PDIA5 PALM2AKAP2 MAPK14 BTG3 SFTPC MGLL AZIN1 ACTB GNB4 CYP2E1 FOXO3 SEMA3E KDR QKI PRDM1 BTBD3 MACF1 CEBPA COL6A1 MAPRE1 MTDH TCN1 ACTA2 SFTPA1 CLMN KLF9 FBLIM1 SOX2 WWTR1 DOCK9 CDKN2B ELOVL1 FOS RUNX1T1 ANXA6 JUN FLI1 MNS1 LIPA SLC23A2 C6 HMGCS1 EHD2 GNG2 ABCA3 DTNA ABCC3 F2R TSN FHL1 SH3D19 CCKAR CNN3 GNAI1 SREBF1 GGCX GABARAPL1 FOXA2 CXCR4 ETS1 JAM2 NTN1 SFTPB
Column: 1471-2164-11-451-S7.DOC-0-Top_100_Foxa1_2_Candidate_Targets
Caption: all three lipid related clusters and share many downstream targets. Additional files 5, 6, **7**  Additional file 7Top Ranked HNF3 Targets According To The Integrative Score  Click here for file

Genes (94): ELOVL1 MAPRE1 ETS1 GNB4 CLDN10 ZDHHC14 F2R JUN JAM2 LIPA ANXA6 ACTG2 NTN1 CLDN18 EHD2 ZNRF2 DOCK9 ABCC3 UPK3B ETV5 ACTB BTG3 CCKAR LPP SREBF1 EDIL3 SOX2 SFTPA1 KLF9 KLF7 NECTIN3 NLK BEX2 GABARAPL1 GGCX MGLL BDNF GNG2 LRP2 PALM2AKAP2 FOXO3 TSN FBLIM1 PRDM1 EXOSC7 SEMA3E PNLIPRP1 ABCD3 QKI CXCR4 MID1IP1 SMAD5 FOS SUPT16H PDIA5 ACTA2 STAT3 DDX39A PODXL AZIN1 SLC23A2 SEMA6D TSPAN2 YWHAB DTNA TCN1 SH3D19 FHL1 MAPK14 MNS1 ANXA3 HMGCS1 GNAI1 MTDH ID4 MACF1 KDR B3GNT2 RUNX1T1 CD34 COL6A2 RCAN1 CLMN CDKN2B PCOLCE2 WWTR1 COL6A1 CYP2E1 C6 ZFX FLI1 IRAG1 BTBD3 CNN3
Column: 1471-2164-11-451-S7.DOC-0-Top_100_Foxa1_2_Candidates_Unknown
Caption: all three lipid related clusters and share many downstream targets. Additional files 5, 6, **7**  Additional file 7Top Ranked HNF3 Targets According To The Integrative Score  Click here for file

Genes (91): ELOVL1 HMGCS1 FOXA2 MAPK14 SOX2 ID2 STAT3 VLDLR LIPA SUPT16H ABCC3 SREBF1 TACSTD2 SERPINB9 SIVA1 MYB FOS CBFA2T3 CYP2E1 CES3 SFTPB TIMP3 DLK1 CST8 SLC34A2 KIT ACOXL RUNX1T1 LRP2 SMAD5 SCIN RTN1 MMD GNA14 B3GNT2 ME1 CEBPA HCK WWTR1 SCD VEGFA SCGB1A1 EXOSC7 EBF1 FGFR2 KLF7 QKI PRDX6 GADD45G ZNRF2 VSNL1 FASN RAMP2 FABP5 SFTPC MBP FOXO3 ITM2A AHR MSN CD36 TMOD3 S100G BDNF MEF2C BEX2 YWHAB TCN1 KLF9 JUN CFTR ETS1 LCN2 FOXA1 LPCAT1 FLI1 SFTPA1 SPP1 FAH ETV5 SERPINF1 PRDM1 RCAN1 CDKN2B ELF5 C6 RAB2A IER3 NECTIN3 ACTB ANKIB1
Column: 1471-2164-11-451-S5.DOC-0-Top_100_CEBP_Candidate_Targets
Caption: we constructed a lung lipid regulatory network. Using the cut off confidence score of 0.**5**  Additional file 5Top Ranked CEBP Targets According To The Integrative Score  Click here for file

Genes (90): LRP2 LIPA YWHAB ZNRF2 CES3 SCNN1B RGS2 PRDM1 CBFA2T3 ACSL4 MEF2C ELOVL1 IER3 RTKN2 ELF5 TACSTD2 QKI SOX2 SLC34A2 TCN1 KIT SFTPC FDPS WWTR1 RAMP2 SIVA1 GOLM1 S100G KLF7 FAH LPCAT1 ANKIB1 TSPAN2 TGM2 PRDX6 GNA14 FGFR2 AQP5 SERPINF1 ETV5 BEX2 EMP2 GSAP MSN MMD RTN1 CD38 CCNG2 SYTL2 SUPT16H ABCC3 ETS1 CDKN2B DLK1 TMOD3 FLI1 AHR NDST1 BDNF EXOSC7 GPAM ME1 NECTIN3 SLK SCIN FOXA1 GNG2 PODXL CPD C6 VSNL1 SMAD5 ITM2A CYP2E1 GADD45G MBP HMGCS1 NGDN SCHIP1 ACOXL SCD5 SERPINB9 TIMP3 RCAN1 FOXO3 B3GNT2 FABP5 ACTB KLF9 RAB2A
Column: 1471-2164-11-451-S5.DOC-0-Top_100_CEBP_Candidate_Targets_Unknown
Caption: we constructed a lung lipid regulatory network. Using the cut off confidence score of 0.**5**  Additional file 5Top Ranked CEBP Targets According To The Integrative Score  Click here for file

Genes (181): PCDHA4 SLC39A8 CEBPA WDR81 CD38 FOXO3 DTNA PDPN ITGA8 PDIA5 SLCO3A1 HDC TSHB SCD5 RYR2 WARS1 SEMA7A AGER CRYAB EMP2 VLDLR DPT ADORA2B RCAN1 MBP TNFRSF21 ZNRF2 VNN1 LCN2 CD55 CYP2S1 MYH6 STAT3 FASN FHL1 SLC1A4 CD36 FOS SOX2 MAPT FAH NDST1 ANXA3 LIMCH1 QKI S100A10 FABP3 CLIC4 ETS1 LIPG MGP FABP5 CES3 HCK MYB ATP6V1B2 CCN2 CBFA2T3 LGALS9 IQGAP1 ITM2A ANXA8 EMB GPAM MNS1 CPE SELENBP1 GSN SREBF1 GADD45G PLSCR2 DPEP1 LRRC23 CYP2E1 WWTR1 KIT USP18 ERRFI1 TMEM37 MSLN AHR EVI2A NPC1 DLK1 ACTC1 TGM2 LYZ CLEC3B LIPA AQP1 ENPP2 ITGA3 RNASE4 KRT19 LEPR CD200 VSNL1 ADH1A F3 B3GNT2 PTPRD IER3 SLC31A1 KDR TEKT1 HSPA4L SFTPB MAPK14 CDS2 DAG1 LPCAT1 CHPT1 RABGAP1L TACSTD2 SOAT1 VCAM1 GGCX AQP4 PTGIS VEGFA FDPS ANKIB1 COL4A4 GIPC2 CYP4B1 ALDH1A1 SERPINF1 ME1 MATN4 DOCK9 AZIN1 WNK1 LIMD1 IGF2R INMT MTCH2 SIVA1 S100G LRP2 DDR1 SCGB1A1 SLC23A2 CDKN2B OGN STMN2 KLF9 S100A6 SCHIP1 PTPRF SPOCK2 BEX2 LAMP2 TCN1 GSTA3 TMPRSS2 CELA1 NAPSA PRDM1 ABCC3 SH3D19 MID1IP1 SERPINB9 CLCA1 PON1 JUN ZYG11B SPHK1 SLC7A7 EXOSC7 MYL4 FGFR2 PDGFA SLC34A2 MKRN1 GABARAPL1 CD24 SPP1 SCN7A GNA14 PLD1 RTN1
Column: 1471-2164-11-451-S4.TXT--Gj
Caption: location in endoplasmic reticulum or Golgi, 3 functional annotation that is lipid related and **4**  Additional file 4Support & Confidence Calculation For C28 Genes  Click here for file

Genes (51): PNLIPRP1 DLK1 SREBF1 CD55 FOXA2 ERRFI1 GSTA3 ACOXL ZDHHC3 LYZ SFTPB RAB6B KDR TCN1 EMP2 CYP2E1 CEBPA S100G MID1IP1 AQP5 FABP5 RCAN1 GJB6 EXOSC7 ELOVL1 GDPD2 LRP2 BEX2 CD38 SOAT1 PDIA5 HCK BTG3 PALM2AKAP2 MTCH2 GPAM SCD5 SLC1A5 SERPINF1 SLC34A2 RTKN2 ABCA3 SERPINB9 KIT SFTPA1 RNASE4 GGCX PRDX6 WDR81 SCD LPCAT1
Column: 1471-2164-11-451-S3.TXT--Gj
Caption: lung epithelial type II cell enrichment and subcellular location in endoplasmic reticulum or Golgi, **3**  Additional file 3Support & Confidence Calculation For C2 Genes  Click here for file

Paper: PMC3091648
